Paper: PMC10659042
Gene lists read by software from the paper's tables and supplementary files (Rummagene). Names were converted to human gene symbols, whatever the organism studied; row order is not kept.

Column: 13287_2023_3532_MOESM3_ESM.docx-0-Gene_Symbol
Caption: compounds are major components in the coordination of regenerative processes associated with tissue healing [5**3**]  Additional file 3. Table S1. The differentially upregulated genes (45) in MSCs of lowly inflamed tissue origin. Table S2. The differentially downregulated genes (61) in MSCs of lowly inflamed tissue origin
Genes (15): CTSC, ANGPT1, STXBP6, GREM1, PLCB4, CFAP58, F2RL2, MRAP2, PLP1, TENM3, LRRC17, EDNRB, ESYT3, IL13RA2, SHC3

Column: 13287_2023_3532_MOESM3_ESM.docx-0-Gene_Symbol_1
Genes (15): LAMC2, FGD5, SPP1, MAMDC2, WNK4, CXCL1, BCHE, CXCL6, EREG, MCTP1, TLL1, KRTAP2-3, SCAMP5, ECHDC3, B3GNT5

Column: 13287_2023_3532_MOESM3_ESM.docx-0-Gene_Symbol_2
Genes (15): TRPC6, SIX3, EFHB, TBC1D3I, CYP21A2, RARB, CCL5, LOC102724594, TRH, TSTD1, MMP3, PSG4, ITM2A, GALNT17, NTS

Column: 13287_2023_3532_MOESM3_ESM.docx-1-Gene_Symbol
Genes (20): NPTX2, PITX2, C1QL1, AGT, CHDH, CORO7-PAM16, CHRFAM7A, RIMBP3C, UTP14C, LHX9, TSPAN18, GJA3, ITGB2, GIPR, SHOX, IRX6, TRIM67, CACNA2D2, TSPAN8, MAGED4B

Column: 13287_2023_3532_MOESM3_ESM.docx-1-Gene_Symbol_1
Genes (20): SERPINA1, GPAT2, SGCG, CERS1, LY75-CD302, TYW1B, PAX9, CPXM2, PLAC8, DIRAS2, LDLRAD4, S100B, GATD3, SLC4A11, CHD5, PCDHGC4, IL17RB, IRX1, VCAM1, GRIN3A

Column: 13287_2023_3532_MOESM3_ESM.docx-1-Gene_Symbol_2
Genes (20): SORCS2, ADRA2A, MCOLN3, ST6GAL1, BARX1, EFHD1, NDRG4, TNFRSF21, CEBPA, CRACR2B, ST6GALNAC3, CXCL16, GRIN2A, RHPN2, PSG5, CCDC8, FNDC1, EDN1, TFAP2A, FHIP1A
